Gene lists read by software from the paper's tables and supplementary files (Rummagene). Names were converted to human gene symbols, whatever the organism studied; row order is not kept.

Genes (6): AKT1, ENO4, FLT1, GAPDH, KDR, VEGFA
Column: 10856_2020_Article_6473.nxml--Gene
Caption: City, CA, USA according to the manufacturer’s instructions. Real‐Time qPCR was carried out in **1**  Expression primers sequences and qPCR cycle conditionsAKTForward 2ReverseVEGFR1VEGFR2VEGFINOSENOSGAPDH18S

Paper: PMC7840643
